Paper: PMC6342102
Source: Rummagene, which extracts columns of genes from supplementary tables. Genes are given as human symbols even where the study used another organism, and not in the table's order.

Column: ECE3-9-364-s002.docx-0-GTT; ECE3-9-364-s002.docx-1-TCT
Caption: third position are given preference in P. fedtschenkoi and P. lipskyi (Supporting Information Tables **S1**)  Click here for additional data file
Genes (9): CAT, AGA, AGT, GCA, ATM, FLVCR2, CGA, ITGA2B, PCYT1A
